Paper: PMC8654996
Source: Rummagene, which extracts columns of genes from supplementary tables. Genes are given as human symbols even where the study used another organism, and not in the table's order.

Column: 41467_2021_27525_MOESM5_ESM.xlsx-工作表_1_-_Supplementary_Table_7-Supplementary_Data_2_Differentially_expressed_genes_in_RNA-seq_data_of_PLC-8024-CTR_and_PLC-8024-GDF1_cells
Caption: Biotech Co., Ltd. For input material of RNA sample preparations, a total amount of **2**  Supplementary Data 2
Genes (1530): B3GNT4 C18orf32 SAMD11 CAT FBXO38 RPL7L1 ZDHHC16 CDK4 ACSL5 CMTM8 EIF3A SIPA1 TGM2 AFP TTC39C ATP6V1D CSTF2T TREX1 TGFBR3L PEDS1-UBE2V1 TIMELESS CLCN6 MRPS35 IL4R ZNF3 SLC35E1 ODC1 CHRNB1 REEP2 AKAP9 API5 LRRC57 YBX3 PPP2R3C MRPL10 SNX15 ABCB1 CHKB MND1 CLTC FAM131C KLHL21 TOMM40L RBKS CDKN1B GPT2 CDK2AP1 IL6R PRRC2C SLC25A25 FBXO16 SORBS3 IPPK TRMT11 MAP4K2 H3C4 GSDME UBLCP1 ZFP36 ABCG2 TMEM131 MNAT1 MTARC2 PFAS TZMP1 MRPL44 NINJ2 GAGE12G COPB1 ATP6V0A1 FAM114A2 RAB12 ARHGAP12 RAP1GAP2 ARFGEF1 FKBP15 LAP3 MAGEA10 SURF4 MYCBP SLC25A17 PITPNB ZNF384 SH3D19 GMNN SCAMP4 GALNT12 CPSF6 CCL20 SYCE3 P4HA1 MAGEA2B DEK LGALS3BP UBE2G2 IQCB1 ACTR2 FAM174A HLCS CASP6 AACS ANLN MAIP1 OGFOD1 SSX2 SLC25A51 PRSS22 ZNF263 GAGE10 IDH2 QNG1 HAVCR1 HMGCS1 RB1CC1 DLD MED17 ALPG PRSS23 ILF3 RAB6A TTC7B CAP2 GRTP1 CLCN7 MTO1 CLEC18B NR0B2 HEATR1 HMGA1 SCO2 ERRFI1 PIK3IP1 EIF4A2 LAMP1 DCST2 MAP2K3 NR3C1 CFB TMEM222 DNAJA3 ZNF691 ST6GALNAC6 HMGB2 IER3 ARHGAP29 ZNF24 ARSB ERVK3-1 PSME4 RAB8A SMN1 PERM1 NAB1 SNX9 DLAT ITIH5 YAP1 ADAM9 DNAJC12 SEMA6B RSRC2 MEX3D OGT PCED1B UBE3B SPRY4 NEO1 SLC35G2 HINT1 ORC4 SMS NEU1 DR1 TMEM250 CCN2 PPIG SRRM1 TMEM254 GDF15 STK24 GLI4 GFUS GADD45A PIK3R2 ZMYND10 HES7 SLC71A2 DNAJC14 ATG16L1 NMT2 ERBB3 WDR90 AGPAT5 PHKA2 IARS1 CDK2 PBX4 MEX3A GAGE12J NPTN LMBRD1 CFI RPS6KA3 ECD FBF1 STRADB IDE MSMO1 UGT1A1 PRDM15 CTAG1B CLCF1 WSB1 ANAPC7 CETN3 CRY1 CES1 SMARCE1 SULT2B1 LASP1 HMGN4 SMLR1 SEPHS1 BTN2A1 TXLNG ARMCX6 VPS36 YTHDF2 METAP2 NID1 DYNC1I2 ARFGEF2 PSMD14 MID1IP1 PTPN9 HARS2 LAPTM4B NCBP2 FLT3LG FAM221A NXT2 CKLF-CMTM1 FCF1 AJUBA CLIC3 SERPINC1 STAU1 NFYA SARAF MARCHF7 LTV1 CTNNB1 SYNGR3 MPHOSPH10 DKC1 CTR9 CPD PID1 RLIG1 NCEH1 HOXB9 WDR25 PYGL NOSTRIN IL20RA CSTF2 CISD2 NKAPD1 CRIP2 ZSCAN25 STX16 SMG6 KLHDC3 RAB11A GAGE12F FXYD1 LSM6 NDUFS1 TMEM123 DHRS2 NKIRAS2 MAP3K7 ZNFX1 CFAP298 PRPSAP2 OSGEPL1 CRLS1 JMJD4 SLC6A12 ACSL4 TNFRSF10C CASP8 KLF15 EFNA1 SPAG9 TRA2A MT1X MAGEA4 APOH SMPDL3A MED30 FAM89A URM1 MAPK14 ADAM23 IL22RA1 HPS4 PDE4B MCMBP NBN PLPPR3 ATXN1 ZNF410 RINT1 NCKAP1 HECTD1 TCIM DZIP1 NF2 MBD2 RAB27A PAGE5 ST13 NCAPH TOR1AIP1 NUSAP1 TNNT1 ADD1 EGR1 ARMC1 SPNS1 FCHSD1 TP53I11 GAST TRMO LRRFIP1 HMMR SOHLH2 ERCC5 TOMM40 NDRG1 TERF1 TSPAN7 GART FKBP1A ELL2 ZFAND6 AGTR1 NCAPD2 CLDND2 DCTN4 RALB RABGEF1 SLC23A2 PPP4R3A CRABP1 PON2 TRAK1 GOLGA2 SUPT20H ME2 ART5 ITM2C MAPK1IP1L GK PCSK9 CA9 FAM174B MED18 TSSC4 DOCK1 GLI1 WAC LOC124900286 WDR75 XPNPEP3 SEMA4B RALGDS GSPT2 OAF TMEM240 STK25 TENT2 KRABD1 JMJD7 ZCCHC2 SKAP2 ARMH1 PRAP1 TFRC ETS2 TARS1 BIK SH2B3 SHPK KRT7 RPA1 FAM8A1 SLC9A1 VWA5B2 BIRC5 LEPROT SLC35F2 S100A13 BBLN PIP5K1C ZBED6 C2CD4B NPB PHLDB1 CEP76 TMEM248 EEPD1 ADH5 GORASP2 GABARAPL1 AVL9 FN1 ZNF444 TIAL1 SWAP70 SET S100A1 EXT2 MISP3 SDHAF3 SH3BP5L CDC42SE2 PRKCG GTF2F2 TOR4A DMXL2 GPC1 KRIT1 USP3 SLC37A4 ASPG MCM2 BHMT2 RECQL5 DDR1 ATG4A NR2C2 ALG2 ATG7 PSMC3IP TMEM185B FAM107B GGA1 OXNAD1 CT83 DNAJB2 PRR15 FAM50B SNAI1 CERS2 SEC24D GINS3 COQ10B PSMB8 AZI2 DUSP6 PVR NDUFAF1 RAB22A SGK1 TRAPPC9 GNB1L STIM1 LDB1 ACVR1B TEP1 HERC3 CHRD PAXBP1 RHOB HCFC1R1 SLC9B2 TMBIM6 CCL15 TASOR HNRNPA1L2 RAB17 SYT7 CORO1C GABPB1 PAH GPAA1 PLEKHA1 FAM24B MIMS1 RBP4 ZCCHC8 PPP6C WDR12 SOAT1 SINHCAF PIP4K2C CREBZF KRR1 SMARCA5 MRS2 GOLGA7 TMEM138 PTBP1 RCN1 YEATS4 PCYT2 BTN2A2 KCTD6 UGT2B4 CLDN7 GAGE12E SPMIP6 WDR1 CRACR2B PHF5A POLA1 ANGPTL8 PCF11 TMEM14B SGF29 COL16A1 SPATA2 CENPO ARHGAP26 AGPAT2 SMAD3 POLR2B TIMM10 EPS8 TBC1D8 LUC7L2 UCHL1 ATF1 CNDP2 C4orf33 A1BG GAGE1 ARHGEF4 EEF1A2 PKIB EMP3 LPIN3 RBM38 CORO6 PRDX3 GNG4 EPB41L2 SEPTIN11 MYO1C TIA1 GPX3 UCN3 EBF4 UBN1 TGFBI CCNL1 DUSP5 MYO19 ATP5PB GCH1 SLC2A9 RAB5A ZGPAT NOLC1 DERA PIP4P2 RNF19B ERLEC1 SEPTIN1 MICAL3 TRIM29 KLHDC9 MRPS27 BHLHE40 ACOX2 GPX2 SYCP2L SPOP NHSL1 CCL28 NUDT6 CNOT9 TCTA TTYH3 MUC3A PNMA6A GNAS MED29 COPS2 TGOLN2 JUP F3 TBC1D10A PEX19 CRK GMEB1 GPAT3 SUN2 GOLM2 GINS4 PALM SMARCD1 CAPG TMEM140 SLC38A3 APEX1 CA11 NPAS2 XRN2 TUBGCP3 H1-0 SYCE1L NUTF2 ITGB1 TXNRD3 PAICS UBR7 APIP TSPAN33 BCAS2 NUBP2 ARID3A ANO9 PRODH VAPA ARHGAP35 UNC13B TAGLN KIF13A TM9SF4 E2F6 SLC25A15 PLA2G2A BIVM-ERCC5 NPDC1 GDF11 PNMA1 TMEM158 FAM234A WRNIP1 LMO7 ZMIZ2 HDAC1 ECSIT TNNI3 NRGN HIRA H3-3A CASTOR1 SLC7A10 RBM41 NTN5 CRLF1 CTBP2 FUBP3 MACROD1 TM2D3 ASIC1 FBXL14 MAOA NEFH PAGE1 NES SLC2A3 HUS1 PLEKHG6 TSEN15 ADI1 UBXN8 SMARCD3 PUM2 KRT19 MECP2 SCAMP5 SPATS2 UPRT ANKRD24 CYB5R3 FCER1G BRD3OS RNF25 TLNRD1 ZNF346 NOVA1 BCL2L2 C2orf72 ZNHIT6 BCAR3 PGM2 RAB28 PLA2G4C ACADM TPMT CCDC93 AMDHD1 SP5 NCOR1 BLM THAP3 MTHFS ARCN1 LHX2 FSAF1 C2CD2 HMGCR KIF23 PRTN3 EIF3F TMSB4X PLPP3 LCP1 ARHGDIG DDX31 ATP5F1A KRT81 TANK AFTPH BCAS1 CLPTM1 ARIH2 TMEM51 IL23A GFM1 PEX2 DUSP11 USP28 MAGEA2 BIRC6 RRS1 KCTD10 VNN2 TGIF1 SLC38A1 CIAO3 CRKL NSF TAX1BP1 INPP1 TMEM165 AGT PPIL4 FAM20C UBE2V2 INAFM1 CMIP MAP2K2 CTAG1A KRABD4 HSPB1 SEMA6C PLRG1 CCDC47 APOM NPR1 GLUD2 TUT1 TIMP3 SYVN1 MIS12 SPESP1 FST LRRC26 TM4SF1 TNS1 ZNF688 CS RAB5C PPCS PSAT1 B2M MOCS1 SRP54 ALDH3A2 DCUN1D4 GPR107 FAM47E-STBD1 GLS C14orf132 VRK2 UHRF1 ZNF628 RHOF CEP15 TUBA1A GOLPH3 FABP1 ACTG1 CXCL12 ITGA3 NAT10 LMF1 BHLHA15 TJP2 LARGE1 HJURP SPATS2L KYNU MCM4 CIBAR1 SLC38A7 TSGA10 PTGFRN MTRF1L C1S TNFRSF14 DUS4L HMGN5 TGS1 NUMB GRB2 HS3ST6 LRRC4B C11orf58 WBP1 WDR26 GAGE12B ADNP F5 CMTM6 ARHGAP8 TXNDC11 XBP1 CDC25B DDX3X NDE1 TM4SF19 SAP30BP PNRC2 RAP2C STEAP3 DERL2 KCNF1 AKR1B1 OOEP NCK2 RAB43 FOXA2 AFG2B EPHX2 HDAC11 CTDSP1 TTR CACNB2 ABHD17C SAXO5 YIPF5 NDEL1 TUG1 PCM1 DCPH1 TOB1 TUT4 HPCAL1 SNCG NPW LDLRAD4 TOMM5 PPP3CB ASB4 LDLR RIOK1 AK1 VPS35 CYB5A E2F5 TCAIM MAP1LC3B CPB2 HNF1A SLC7A9 CLIC4 PCBP1 CAPN12 MTNAP1 TOP1 SEMA4C PHF11 HNRNPF MTX2 SLC11A2 MAMSTR CPE KCTD2 NOC3L AIRIM SERPINE1 UBE2E3 PAQR9 AK4 SEPTIN7 FAM13A FXYD3 TPCN1 PLA2G12B ORAI3 MYCBP2 MAPK8IP3 C2orf81 MRI1 CD68 CWC22 SLC22A31 MTRR ORMDL3 ARL4C ORC2 ATXN2 GDAP2 MPPE1 LZTR1 TMEM91 MLX SPRED2 GC PCBD2 MMADHC PHF12 SLPI MLLT10 STX18 BST2 IGFBP1 ZNF282 PGK1 DENND1A PF4 RRAS2 POLE2 DUSP16 DDX5 ALKBH1 HSPA2 ATP8B3 SLC10A3 CASP9 PDE8A SNAP25 NAA40 KLRC2 SYT8 ODF2L PSMC6 NEK6 ATP2B1 ABHD10 NEK4 TCEA1 CDK8 LGALS1 FECH ABCA3 MARCHF5 PEX5 ITPR3 IQGAP1 DICER1 IMPA1 AIDA GCA RPP40 GLRX CGREF1 STAT1 LMNB1 BRCC3 ZWINT LCN2 LARP1B TRA2B TNPO1 DPP9 SLCO2B1 IVD WDR45B R3HDM2 TLK2 IL18 PODXL2 LTB ICMT USP16 GIGYF2 ABI2 TUBB6 PDSS1 NUDT7 MTHFD2 MPZL2 FBXO46 HAT1 SERPINF2 RNF103 PRKAR2A SELENOT MRFAP1 RCL1 MRPS31 SLC45A3 OAT EPHA2 TRIM4 DDX21 DNAAF8 PLEKHH1 VASP TGFBR2 RAN TAF5L UCHL5 GJB1 EVA1A BPNT1 FEM1B ABHD1 QRICH2 TMEM94 SMYD2 SLC35D1 MIEN1 MYRF TINF2 TTC32 HNRNPU GPC3 LARP7 GMPR2 CNOT6 ADM HPX C2orf76 JDP2 MSRB2 TRIM15 TBC1D14 BAZ1B NAT14 ESRP2 VPS54 LIMD1 SPHK1 ESYT2 RPL36A-HNRNPH2 ATP6V1G1 HAL VEZT MAP4K4 CLN6 DCBLD1 SLC41A3 TMEM135 PIP5KL1 CACNB1 STRIP1 APOA2 RELN LRCH3 PYM1 CERS1 ADSS1 SLC26A11 CDCA7L ABLIM1 PMM2 ARL6IP6 TARS3 SLC51A CNIH1 THPO CCDC88B MIEF1 ARMCX3 CDC42EP5 SLC45A4 CTH P3H3 SNRNP40 CSRNP1 S100A4 CACNG6 TCF19 C8A TTC3 HSD17B12 TUBA1C VPS72 BLTP3B TRIM39-RPP21 FSD1 ISOC1 KHDRBS1 DPEP1 MAPK13 ATP7B DNASE1L2 VPS26A PAIP1 FKRP PPP2R2A NUPR1 RNF146 GPR35 ALDH2 CFAP298-TCP10L SGCA STBD1 G6PC1 DHX32 KAZALD1 RPL10L RNF44 PFN2 LRP4 VPS13D NOL10 MAT1A ALB PLK4 BTG1 USP40 PITX1 TNFRSF12A FXYD5 IFI27L2 HSPD1 LRP8 CNOT2 PTK2 PRXL2B SCOC CNP RGS3 DERL3 USP1 SMARCC1 BRICD5 LIMS1 GAGE13 ASAH1 ZSCAN21 SERPINB8 ARHGAP4 PPFIBP1 APOC2 ZFPM1 PELI3 NT5DC1 ETV5 AMPD2 FKBP9 JPT2 UTP3 SLC16A1 SMPD4 GMCL1 IARS2 PSMD12 MOCS2 TRIB3 RRM2 APOC3 MAT2B GCLC ARHGEF35 APLP1 MPV17L SLC25A19 RCN2 MAP3K11 FBXO11 F11R ZNF764 TANGO2 FANCC ATXN2L LMO4 SLC2A1 INTS13 SLC5A5 POP4 ECT2 CGB2 SH3BP2 NHLRC1 ERGIC2 EEIG2 SLC35F5 SLC25A16 AUH MIEF2 CD58 ACBD5 SERPING1 SLC25A43 ZWILCH NICOL1 ATP11A HBA2 BUB1B CDHR2 MSANTD3 ZCWPW1 MAEA KCTD3 SRXN1 TMBIM1 RNPEPL1 SMARCA1 TGDS SLC1A2 SPIRE1 SH2B2 CHIC2 TNNC1 UXS1 KREMEN2 HNRNPA2B1 TBX2 ZNF133 RGN USP18 ADH4 ELMO2 TTC23 TMEM74B TMEM97 TMED5 CAPZA1 TOMM6 PIGK TPM1 PNPLA6 GTSE1 HPD ACVR1 CTSC CNFN GAGE2A TRIM39 TMEM265 S100A2 INO80B RPP38 PRMT2IP SDCBP2 DHX16 TRIP12 BUB1 GTF2H2C ICAM3 TLCD3A CDK5RAP3 THUMPD2 ZPR1 RNF4 METTL4 DMKN CCDC28B HBA1 GJA1 MANF AP1G1 RAP1B ZNF467 IQCE CNBP IST1 CD9 LGALS3 SUPT16H GPR39 PDCD6IP GPR160 MTERF2 GAGE12C ZFP36L1 SAPCD2 SUGCT VEGFA GLIPR2 MYOF RANBP9 TOM1L1 CPN1 HNF4A IQCJ-SCHIP1 CD302 DCAF4 TMEM38B EDRF1 DNAJC25 ETNPPL CAP1 RAB24 GCLM PRDX2 HSPH1 MTTP ITGAL NSD1 DNAAF5 ARG2 PI3 DDAH1 MEIS3 GAL3ST1 PIGQ TDP2 SPRYD7 AAMP TMEM11 SLC6A6 EFNA2 ELOC NLRC5 CRYZ ANKRD37 SLC15A1 CKAP5 JADE1 EBAG9 ERLN GAGE12D ETF1 CCT5 CXCL16 SOCS6 CBX4 ZNF394 C19orf47 IER2 MGRN1 SLC71A1 ABHD14B SRRM3 RNF13 PDCD4 APOA1 MMP15 SAA4 TTC31 FZD5 C1orf52 LGALS8 CHST12 FASTK ADAMTSL4 MEGF8 FAM229A SACK1D TSPAN8 ECI2 CFD KIF1B IL1R1 HILPDA FBXL16 ADGRA3 PAAF1 TXNRD1 PGAM1 RBM3 FAM20A CDH1 DPM1 PCBP2 HNRNPR SSR4 MXI1 NAA80 LIMK1 DDX42 ZCCHC9 SAA2-SAA4 BNIP3 DIDO1 GOLT1B EML4 HNRNPH2 RUSF1 ST20-MTHFS PPP1CB GPBP1L1 CCNYL1 SON RNFT1 ZNF213 MPZL1 RBFOX2 GYG2 IL32 CYP2C18 GBE1 MYH10 PAK1IP1 TMEM160 ACTB TMEM216 APLP2 NHEJ1 CDCA7 SRPK2 B4GALNT4 ANXA4 RAB3GAP1 AOPEP RAVER1 RAD21 ADH1C DRC8 AQP7 DBF4 FANCE TIMM44 MED13 ANKRD13C INO80C PDS5A SSH3 SLC1A6 SEPTIN10 RAB29 HERPUD2 SC5D FGF22 PDX1 KCTD14 BCKDHB CPS1 ZDHHC18 GP1BB H3-3B DCAF16 AZU1 KPNB1 SIX5 PECR CCNA2 C7orf25 ACIN1 ZC3H15 MRPL49 CSAD ATF7-NPFF RFC2 PDLIM2 AURKA UBA2 AHSG CD47 ZNF672 LYL1 ARL6IP1 A2M H2AZ1 NIPSNAP1 RMND5A STIMATE-MUSTN1 NGEF TYMS C1orf115 PARP10 WFS1 NT5C2 NRBP2 KBTBD4 CA2 SNX11 LACTB2 STARD10 RCN3 TBK1 FGFBP1 CBFA2T2 CIDEB SMC3 ACTR6 PYY PRMT6 AREG RAD23B SNRPA ERO1A TRMT6 ZNF652 UBXN4 SSB PPP1R18 ANXA5 IFI6 MUC1 KRT15 CTXN1 F12 LDHA F2 CNN3 LOX GAGE12H MAGEA9 SLC25A32 MAPKAP1 SHD MCU GPR157 SZRD1 CCK AKR1C1 SUV39H1 FLOT2 PRMT3 ERICH4 MPHOSPH6 DGKD SPNS2 GRAMD4 SETD5 PNPT1 PPP1R15B NR2F2 CEP170B SLC44A2 PRKCA ENO2 TSPAN6 FUNDC2 JMJD7-PLA2G4B PLEKHO1 LHB

Column: 41467_2021_27525_MOESM5_ESM.xlsx-工作表_1_-_Supplementary_Table_7-Unnamed_7
Caption: Biotech Co., Ltd. For input material of RNA sample preparations, a total amount of **2**  Supplementary Data 2
Genes (1522): CPE OOEP CACNG6 NFYA NHEJ1 NBN TRIM15 HAT1 TIA1 TNNT1 NPW RFC2 SGCA BST2 GAGE2A MPZL2 SPHK1 GLUD2 AGT HEATR1 SSX2 BHLHE40 CMTM6 TBX2 IGFBP1 TARS1 NEK4 FAM24B TRAK1 P4HA1 TERF1 VPS72 ATP5F1A FANCE IMPA1 STAU1 UXS1 USP40 LGALS3BP RAN LASP1 SNX9 BAZ1B FBXO11 AKR1B1 S100A4 FBF1 TTC7B GABPB1 SCAMP4 PLEKHG6 ZNF384 TMEM97 UGT1A1 GAGE12E F3 SMG6 C19orf47 TRIM39-RPP21 NDRG1 DCTN4 ANKRD24 VPS54 GMEB1 ZSCAN21 CSAD PEX19 DCBLD1 MUC1 RAP2C KCTD14 GAGE1 HMGCS1 CHRD FAM50B PPIG RINT1 CNFN FBXO16 LYL1 GP1BB MOCS1 PRMT2IP DIDO1 GAGE12H MRPS31 APLP1 ARL6IP1 ISOC1 RNF103 MPZL1 CLDN7 STRADB KRR1 GABARAPL1 MAGEA2 AK1 CCL28 ABHD10 SMARCA1 TCEA1 XBP1 KRT15 MEGF8 PLA2G2A TOB1 CISD2 ODF2L AGTR1 H3C4 TMEM51 ADAM9 CLPTM1 VPS13D TRAPPC9 PTPN9 CNN3 PCF11 TMEM222 TLCD3A FAM89A GPX2 C18orf32 UBE2G2 ZNF764 TMEM138 SRRM3 CAPN12 MBD2 DHRS2 GRB2 SLC25A43 ZCWPW1 SAA4 GOLPH3 CTR9 STK24 MAGEA4 CDC42EP5 MISP3 TOR4A ARID3A FAM131C HLCS DNAJC12 MTHFD2 CTAG1A CAPZA1 UCHL1 TOR1AIP1 JADE1 GAGE12J STARD10 BUB1 NIPSNAP1 NOC3L MAPK14 CD68 CRK SEMA4C ITGA3 LAMP1 ERLN RAB8A RRS1 CTH SDCBP2 PODXL2 EBAG9 YEATS4 CCDC28B ANO9 PDLIM2 CIBAR1 PLEKHO1 MMP15 SPRYD7 MRPS35 WDR25 NES FANCC RNFT1 TRIM39 ART5 USP3 ETF1 STEAP3 TGFBR3L ARHGDIG TXNDC11 SOHLH2 CBX4 MAP2K2 CPD RSRC2 MMP23B ATP6V0A1 TRMO MTTP PHLDB1 UTP3 CNIH1 TSGA10 MRI1 CYP2C18 ATP5PB APIP MPV17L PNPT1 LGALS8 FAM229A NKIRAS2 DUSP6 CNDP2 PNMA6A PALM ARFGEF2 NR2C2 TGM2 C7orf25 COPB1 SPNS2 PPCS A1BG ZNF628 PHF5A TASOR PDCD4 CIAO3 SYVN1 B4GALNT4 TSPAN33 CKLF-CMTM1 CMIP JDP2 CFI SLC16A1 LHX2 PBX4 TMBIM6 CRACR2B HBA2 IVD IL1R1 TBC1D10A USP1 SLC45A3 TARS3 ACTB CYB5R3 SPATS2L SLC2A3 CCT5 TLK2 PYY FKBP1A TAGLN DOCK1 AKAP9 FKRP SMPDL3A VWA5B2 CNP NDE1 DNAJB2 SLC35F2 ALDH2 DDX42 NSF SH3D19 DNAJC25 SGF29 TTC23 ZWILCH C8A AMDHD1 REEP2 HERPUD2 SPATS2 IST1 MSRB2 PAICS XPNPEP3 EBF4 CRYZ PECR TM4SF1 CCNYL1 STBD1 PNRC2 ATG7 TM2D3 MUC3A LAPTM4B PSMD12 TAX1BP1 MAT1A DPM1 GLI4 SLC37A4 KRABD1 ADM ACIN1 RANBP9 PRKCA NAT14 XRN2 LMO4 TRMT11 TUBA1C SLC1A2 CRIP2 ACSL4 GSPT2 OAT STK25 SWAP70 LRCH3 RHOF RAB11A GSDME MPHOSPH10 CMTM8 GRTP1 PSMC3IP QNG1 MTHFS PEDS1-UBE2V1 NSD1 FEM1B LRP8 PDSS1 GOLGA2 SPATA2 VRK2 IQGAP1 TMEM185B LDB1 CDK2AP1 VPS26A CPB2 CLDND2 TMEM216 BIRC5 DDX21 GAGE12C PIP4K2C ATG16L1 CASTOR1 H3-3A PDS5A CDCA7L C4orf33 PITX1 CDKN1B HILPDA GAL3ST1 HMGB2 ECSIT TCTA PPP1R15B MEF2B CCDC93 DMKN ITGAL ZCCHC2 APOH TREX1 BNIP3 TINF2 MYRF BHMT2 SINHCAF PPP2R2A MEX3A PTGFRN ARHGAP12 RAB17 HNRNPF LARP1B PIP4P2 SMC3 DUSP5 CEP170B CD58 GLRX HPS4 DNAJA3 ST6GALNAC6 HJURP ARG2 C1orf52 SNX15 ITPR3 KREMEN2 PRAP1 RALB SYT8 SGK1 ECT2 LHB PAQR9 TCIM FN1 CLIC3 ACSL5 SLC2A1 C14orf132 ARHGAP29 TMEM38B TMBIM1 EFNA2 ZCCHC8 PCBP2 CTNNB1 SHPK CRY1 NAT10 SUPT20H BCL2L2 SON PVR EIF3A PLA2G4C GPR35 KAZALD1 TRIM4 ARMH1 C2orf76 SMN1 ADAMTSL4 DERL2 TMEM240 ETV5 GPC1 ARL6IP6 SSR4 NT5DC1 CBFA2T2 CRKL F5 SOAT1 CDK8 EEIG2 HPD PRRC2B CREBZF HSPD1 ECD NINJ2 ORMDL3 OSGEPL1 LRRC4B CD47 NKAPD1 JMJD4 RPP38 APEX1 TGDS NDEL1 CACNB1 DRC8 NF2 ZNF672 TMEM135 CCNA2 SMYD2 ESYT2 TIAL1 SAMD11 GRAMD4 ZFP36 DPEP1 CEP15 GART PPIL4 CTAG1B TOMM40 MYO18A MRFAP1 NT5C2 PMM2 ACADM CTXN1 FSAF1 SAXO5 STX18 GAGE12D DICER1 PIGQ ORC2 SERPINC1 PPP2R3C CLIC4 ADH1C RAVER1 TRIB3 MIS12 FAM107B HOXB9 TBK1 CD9 H3-3B GC TRA2A TNFRSF14 GNG4 UGT1A3 PDX1 CHRNB1 GAST MCU ZNF24 INPP1 RELN BIRC6 TRA2B NPAS2 CGB2 HSD17B12 CDC42SE2 TPMT DNAAF5 IQCJ-SCHIP1 PLRG1 DNAJC14 PIP5KL1 ADNP RNPEPL1 MICAL3 CAT F2 CYB5A ZNHIT6 BIVM-ERCC5 DGKD TNFRSF10C INO80B NCOR1 MAPK13 KHDRBS1 RAB29 PSMB8 SLC26A11 KCTD10 SSB TDP2 MMADHC NEFH MT1X TEP1 GALNT12 PRR15 NPDC1 LOX GOLGA7 MAP2K3 MAGEA2B THUMPD2 THPO TMEM254 SUPT16H CGREF1 GDF15 SLC25A32 IL22RA1 RAB28 PSME4 GPR107 HCFC1R1 FABP1 GPR160 ARMC1 SMS LDLR GTSE1 RNF4 APLP2 DBF4 DYNC1I2 NTN5 RB1CC1 ATP11A DMXL2 RCN3 KIF1B KCTD2 TBC1D8 ANAPC7 ANKRD13C IARS2 TNNI3 TGOLN2 SMPD4 ALDH3A2 GNAS SULT2B1 SLC25A25 SH2B3 LZTR1 SMARCE1 NUTF2 ZMYND10 TTC39C GPC3 SEC24D ALB TANK ATXN2 SPNS1 KRT19 AK4 FGF22 GCLM THAP3 BCAS2 B3GNT4 CLCF1 HARS2 PPP1R18 CACNB2 NOLC1 PCBP1 ALKBH1 PKIB EXT2 CA2 KRT7 NHLRC1 PHF11 PRDX2 IL4R GAGE12G PDE8A SKAP2 MIEF1 SH3BP2 FCF1 KLHL21 RNF19B TXNRD1 GFM1 ABI2 MTRF1L RBP4 ATP7B NRGN MXI1 GBE1 SLC6A12 CLCN6 ASPG TMSB4X FLOT2 ZDHHC16 MEX3D AMPD2 RAB12 ATXN1 FBXO38 ZNF410 ANXA5 HAVCR1 TNNC1 SLC7A9 NAB1 CXCL12 TNPO1 IDE SLC38A7 RAB27A RAB3GAP1 MAT2B YIPF5 UBR7 DERA PLEKHH1 NEO1 CCL15 AIRIM ETS2 CETN3 HNRNPH2 TTYH3 AJUBA RHOB AGPAT5 ZNF394 ARHGAP35 HBA1 SPIRE1 LEPROT TMEM250 C2orf81 CDC25B GORASP2 SH3BP5L CRLS1 TZMP1 PFAS CORO6 MIMS1 GAGE10 SLC35F5 PHKA2 CDHR2 ORAI3 CWC22 PYGL SARAF PLPP3 EMP3 PAGE1 CNOT6 FBXO46 RAP1B RCN2 FECH HPX AVL9 POLR2B RBFOX2 PLPPR3 LIMS1 RPL36A-HNRNPH2 ERGIC2 WDR90 SETD5 LRRC57 PLEKHA1 AZI2 UBLCP1 CLEC18B SMARCC1 PPP3CB DDX3X ARHGAP4 LGALS3 PRSS23 KBTBD4 LAP3 DDX31 ANLN RALGDS DNAAF8 TMEM165 LRRC26 ZNF282 HUS1 SLC15A1 SLC44A2 FXYD5 TUT4 SERPINB8 ETNPPL COQ10B MED13 RPL7L1 ZGPAT GINS4 YTHDF2 ZWINT NXT2 COG8 PRMT3 H1-0 CTDSP1 SMARCD3 TUG1 HSPA2 SLC25A19 CHST12 UGT2B4 ERO1A ERRFI1 SMARCA5 ERICH4 NCBP2 WSB1 APOM HNRNPA2B1 FAM174B SYT7 INTS13 TGFBI CLTC TM4SF19 SP5 DDAH1 TSEN15 PCED1B IL18 LIMK1 TMEM248 CTSC MED30 DR1 SSH3 ILF3 RPL10L HSPH1 ARSB F12 MYO19 PRDX3 GCH1 UBE2E3 METTL4 NDUFAF1 KCNF1 NUDT6 FAM114A2 OGT NOVA1 TTC31 PRXL2B TMEM265 HIRA KRT81 WAC SIPA1 ATP8B3 RBM38 SDHAF3 JUP GPBP1L1 SLC10A3 CERS2 PRODH VPS36 CCDC47 SCO2 SLC45A4 NUSAP1 SLC35D1 AACS KRIT1 PRTN3 CA11 SLC1A6 UCHL5 TMEM91 CA9 RCL1 NGEF TMED5 AREG CSTF2 MAOA PLK4 ACVR1 SMLR1 CCDC88B ADH4 ZFAND6 UBXN4 UPRT MED18 MYO1C KPNB1 MAP4K4 GMCL1 EPHA2 PON2 SLC71A1 MCM4 SLC38A1 PI3 ZFP36L1 DHX16 NCK2 RCN1 TCAIM DUS4L G6PC1 ADI1 C11orf58 CDCA7 TJP2 SMARCD1 LIMD1 RABGEF1 SRPK2 ZNF467 RBKS PHF12 FAM20C IQCE SPRY4 EEPD1 SLC7A10 LRP4 ATP6V1D TTR IFI27L2 SLC35E1 TOMM6 STIMATE-MUSTN1 TOMM40L CLCN7 SLC2A9 STAT1 APOC2 HAL GCA HERC3 SET RIOK1 GNB1L MRPL10 S100A13 SEPHS1 RECQL5 EPB41L2 PRKAR2A UBA2 ODC1 ITM2C LTV1 MACROD1 HMGA1 HDAC11 PEX2 RMND5A ACTG1 NUPR1 PRDM15 TOM1L1 EEF1A2 ZNF263 TMEM14B GINS3 ZBED6 MNAT1 ACVR1B LDHA HECTD1 TRIM29 SNAI1 CDK5RAP3 WDR45B ADSS1 ZPR1 DUSP16 SLC25A51 SAP30BP SCOC TMEM131 SUGCT MEIS3 RAB43 PGM2 PIGK POP4 SLC5A5 BTN2A2 MSMO1 CLN6 COL16A1 VPS35 ADD1 ICMT ZNF444 LCP1 SZRD1 FLT3LG IPPK SLC25A16 CCN2 ABLIM1 IDH2 CNBP NOSTRIN TUBGCP3 MYOF FKBP9 ST20-MTHFS DCAF4 NDUFS1 GPAA1 ADAM23 NPTN STIM1 MRPL49 PERM1 TUBA1A DUSP11 DHX32 ERBB3 FAM234A TANGO2 SRXN1 PAGE5 MAP3K11 GDAP2 PF4 VEZT FOXA2 DEK FAM221A SLC22A31 CIDEB NMT2 MTX2 PUM2 ZNFX1 SEMA6C IFI6 MPHOSPH6 RRM2 PPP4R3A RUSF1 SACK1D FXYD1 PCSK9 MED29 UBN1 KYNU PID1 PRRC2C UHRF1 TOMM5 JMJD7-PLA2G4B SPAG9 GDF11 SEMA6B CDH1 SNX11 C1S ZNF133 RLIG1 HNF4A HNRNPR AAMP EVA1A GJA1 RGN TMEM140 RRAS2 FST WBP1 AFTPH KCTD3 CASP6 CDK2 RAB22A PRMT6 DCPH1 DKC1 SLC6A6 GIGYF2 SPMIP6 OGFOD1 GPT2 RAD21 B2M TTC32 AGPAT2 ESRP2 PNMA1 CRLF1 NUDT7 DCST2 MLLT10 CCK GTF2H2C LMBRD1 ARHGAP8 BCAS1 GCLC E2F6 ARHGAP26 HDAC1 CSRNP1 SERPING1 SERPINE1 MAP4K2 TSPAN6 PIP5K1C RAB5A MAPK1IP1L ATG4A UNC13B TSPAN7 DENND1A PRKCG NOL10 S100A1 ARFGEF1 ZFPM1 ITGB1 SNRNP40 PAIP1 ICAM3 VASP FCER1G MAGEA9 E2F5 PAAF1 YAP1 SCAMP5 RNF146 C2CD4B SPOP HNRNPA1L2 TM9SF4 APOC3 SLC71A2 SYNGR3 AFG2B API5 FUNDC2 PCYT2 SNRPA TMEM74B CCL20 PNPLA6 ZCCHC9 URM1 GAGE13 TYMS ZDHHC18 INO80C SLCO2B1 PIK3R2 ALG2 ANXA4 CFB HPCAL1 MCM2 GOLM2 IL23A CORO1C CENPO TIMP3 GK F11R FUBP3 RAB5C S100A2 CEP76 MTRR MAEA DDR1 IARS1 HMGCR ZSCAN25 ZNF346 SLC9B2 MAP3K7 GPX3 ERCC5 RAB24 PIK3IP1 ASAH1 TMEM160 FGFBP1 MYCBP GGA1 HMMR SYCE3 ARL4C SUV39H1 MCMBP POLA1 SRRM1 APOA1 BHLHA15 MAP1LC3B RBM3 GFUS PARP10 LMF1 OAF RAB6A TXNRD3 FAM47E-STBD1 DCAF16 TCF19 DPP9 ERLEC1 PFN2 WDR26 TSPAN8 ARIH2 PAH MAMSTR LGALS1 GTF2F2 EGR1 MND1 SULT1A4 RAP1GAP2 ST13 CASP8 PRSS22 UBE3B TNS1 RNF44 ACTR6 RNF13 SLC25A15 MED17 TIMM44 ZNF213 NPB PRPSAP2 NHSL1 TMEM158 WDR1 A2M LACTB2 RAD23B MT-ATP8 CS MAPKAP1 CKAP5 ELMO2 PPP6C HINT1 ZNF691 GMPR2 ACOX2 NR3C1 RPP40 ATP2B1 GAGE12F NICOL1 ATP6V1G1 PYM1 HNRNPU NRBP2 CES1 AOPEP TSSC4 IL20RA PSMD14 FXYD3 ANKRD37 SLC41A3 SLPI MAIP1 CASP9 BCKDHB ATF1 PAK1IP1 ABCA3 ZNF3 KRABD4 WDR75 RPA1 ABHD1 DLAT AURKA SPRED2 BBLN INAFM1 CAP1 AKR1C1 RBM41 ARCN1 GPAT3 UBE2V2 ITIH5 TUBB6 LCN2 SORBS3 SLC51A AQP7 MIEN1 SYCE1L TIMELESS SURF4 FKBP15 ZC3H15 ARMCX6 SNCG TMEM123 EML4 TMEM11 TUT1 MAPK8IP3 GMNN CRABP1 RGS3 TRIP12 SLC38A3 TFRC FAM20A KLF15 CPS1 NCEH1 CAPG DLD ABCG2 MIEF2 RPS6KA3 STRIP1 GYG2 NUMB GLIPR2 SH2B2 NEU1 EPHX2 UCN3 LARP7 CNOT2 EFNA1 SLC23A2 HMGN5 WDR12 BRICD5 NID1 CHKB HNF1A DZIP1 GLS TMEM94 USP16 AZU1 CPSF6 AHSG STX16 C2orf72 LDLRAD4 TGFBR2 BLM CNOT9 ARMCX3 AP1G1 DNASE1L2 ALPG CFD KCTD6 PITPNB MYH10 TPM1 ZMIZ2 FCHSD1 UBXN8 KLHDC3 PAXBP1 SUN2 FSD1 OXNAD1 FAM8A1 EIF3F HSPB1 SERPINF2 SLC9A1 MECP2 ABHD14B IQCB1 POLE2 QRICH2 TGIF1 MID1IP1 MTERF2 AFP SLC35G2 GADD45A NCAPH MANF SRP54 TGS1 ANGPTL8 FAM13A SAA2-SAA4 CDK4 KLRC2 METAP2 ELL2 EDRF1 MAGEA10 USP28 TAF5L MTO1 MYCBP2 PGAM1 PCBD2 WFS1 CXCL16 KIF23 ASB4 NR0B2 FASTK BTG1 C2CD2 BUB1B CD302 PPFIBP1 HMGN4 HS3ST6 ECI2 ZNF652 PLA2G12B SEMA4B ABCB1 CAP2 HES7 PCM1 BCAR3 GLI1 DDX5 NCKAP1 VEGFA MOCS2 PSMC6 CFAP298 PPP1CB ENO2 IL32 BTN2A1 CT83 MRS2 FBXL16 P3H3 TTC3 ME2 CPN1 LPIN3 LARGE1 NCAPD2 BIK CHIC2 BLTP3B BPNT1 NLRC5 SIX5 FZD5 ACTR2 ACBD5 SOCS6 ABHD17C SAPCD2 NR2F2 PTBP1 FBXL14 C1orf115 USP18 AIDA FAM174A SELENOT PDCD6IP IL6R PEX5 ZNF688 GOLT1B LTB MT-ND4L TIMM10 YBX3 MTNAP1 R3HDM2 JMJD7 IER2 TPCN1 IER3 DCUN1D4 ADGRA3 SMAD3 VAPA TENT2 TP53I11 PELI3 PSAT1 ARHGEF4 CTBP2 MSANTD3 NUBP2 EIF4A2 H2AZ1 GJB1 SLC25A17 LUC7L2 TNFRSF12A LMO7 EPS8 KIF13A LMNB1 KLHDC9 JPT2 MPPE1 NEK6 COPS2 SNAP25 CCNL1 CSTF2T LRRFIP1 GAGE2E TRMT6 ELOC TXLNG MRPL44 ATXN2L TLNRD1 SLC11A2 DERL3 WRNIP1 ASIC1 MGRN1 TBC1D14 BRD3OS NAA40 ADH5 CERS1 SPESP1 APOA2 SYCP2L RNF25 MRPS27 MLX AUH ARHGEF35 GPR157 ORC4 SHD PTK2 BRCC3 PDE4B GPR39 SC5D

Column: 41467_2021_27525_MOESM8_ESM.xls-Fig_3-Fig_3c; 41467_2021_27525_MOESM8_ESM.xls-Fig_3-Fig_3d; 41467_2021_27525_MOESM8_ESM.xls-Fig_3-Fig_3e; 41467_2021_27525_MOESM8_ESM.xls-Fig_S2-Fig_S2d
Genes (9): KRT7 AFP KRT19 SOX9 EPCAM ARG1 ADH1A ALB TTR

Column: 41467_2021_27525_MOESM8_ESM.xls-Fig_5-Fig_5b; 41467_2021_27525_MOESM8_ESM.xls-Fig_5-Fig_5c; 41467_2021_27525_MOESM8_ESM.xls-Fig_5-Fig_5d; 41467_2021_27525_MOESM8_ESM.xls-Fig_S4-Fig_S4b; 41467_2021_27525_MOESM8_ESM.xls-Fig_S4-Fig_S4c
Genes (9): GAGE12J GAGE12H GAGE12G GAGE10 GAGE13 GAGE2A GAGE1 GAGE2E GAGE12E

Column: 41467_2021_27525_MOESM8_ESM.xls-Fig_5-Fig_5g
Genes (11): PAGE1 PAGE5 GAGE13 GAGE12J GAGE10 GAGE2A GAGE12G GAGE12E GAGE1 GAGE12H GAGE2E

Column: 41467_2021_27525_MOESM8_ESM.xls-Fig_S4-Fig_S4e
Genes (9): MAGED4 MAGED4B MAGED2 LY6G6D LY6K LY6E LY6D MAGED1 LY6H

Column: 41467_2021_27525_MOESM8_ESM.xls-Fig_S5-Fig_S5a
Genes (18): HDAC5 IDH2 CDA HDAC8 CDK9 CDK6 HDAC2 HDAC7 HDAC4 HDAC1 DNMT3A HDAC10 DNMT3B DNMT1 IDH1 HDAC6 CDK4 HDAC3

Column: 41467_2021_27525_MOESM8_ESM.xls-Fig_S5-Fig_S5g
Genes (10): GAGE12G GAGE12H GAGE10 GAGE2A GAGE12J GAGE2E GAGE1 KDM1A GAGE12E GAGE13

Column: 41467_2021_27525_MOESM6_ESM.xlsx-工作表_1_-_Supplementary_Data_3_Li-Supplementary_Data_3_List_of_CTA_genes
Caption: was not performed with a preranked gene list. Genes were listed in Supplementary Data **3**  Supplementary Data 3
Genes (208): ODF1 CRISP2 CALR3 ARMC3 TMEFF2 MAEL GAGE4 SPAG4 FTHL17 SPANXN2 TMPRSS12 MAGEA11 GAGE2A TDRD6 PIWIL2 ADAM2 SPMAP2 SEMG1 PRSS54 DDX43 CT45A6 GAGE12H PAGE3 DDX53 TSGA10 CTAGE1 SPANXA1 CSAG1 DKKL1 ZNF165 TPPP2 GAGE13 NR6A1 NOL4 PRSS55 GAGE5 DCAF12 ELOVL4 SLCO6A1 PRSS50 XAGE2 ROPN1 TULP2 GAGE12J CT47A2 MAGEB6 TSSK6 CT47A1 CT47A11 CT45A2 TFDP3 SPAG1 OIP5 GAGE1 TAF7L MORC1 NUF2 CPXCR1 SPEF2 CT45A1 PAGE1 SPANXN4 LIPI NXF2 CTAG2 MAGEB5 BAGE5 CT45A5 CTAG1B SPAG17 GAGE6 MAGEA1 POTEB GAGE12C TEX101 DMRT1 PRM2 GAGE12E SPANXN3 SSX5 SPANXA2 SPATA19 SPAG9 BAGE3 MAGEB4 CIMAP1A POTEC MAGEA12 CAGE1 CT47A4 NXF2B CT47A6 MAGEA9 ODF4 ANKRD45 AKAP3 SPACA3 PASD1 CT47A5 XAGE5 SPANXN1 MAGEA8 GAGE12B TEKT5 GAGE8 PAGE5 HORMAD2 IGSF11 ARX REC114 TEX15 CTNNA2 BAGE4 PBK OTOA PLAC1 SSX7 CCDC33 MAGEA3 MAGEB3 PAGE2 PAGE4 KIF20B LDHC ACTL8 SYCE1 POTED LEMD1 GAGE12G SSX4 CT47A9 SAGE1 GAGE12F GAGE7 XAGE1B FAM133A CT47A8 FATE1 BLTP2 TEX14 TMEFF1 CCDC110 DPPA2 TSPY3 CTCFL CTAG1A EPPIN SYCP1 MAGEA2B CCDC83 CT47A7 CCDC62 CABYR SSX2 CEP55 NLRP4 SPANXB1 TDRD1 PRAME SPAG6 MAGEC2 CSAG2 SPANXC TENT5D SPANXD RNF17 GAGE12D BRDT MIA2 TPTE ADAM29 LUZP4 POTEA COX6B2 SPO11 HSPB9 CT45A3 PAGE2B GPATCH2 FBXO39 CT47A10 CT55 GAGE12I KNL1 HORMAD1 POTEG CT47B1 MAGEC1 ATAD2 MAGEB2 XAGE3 SSX4B ODF2 CBLL2 PRM1 IHO1 CT47A3 CNOT9 TSPY2 SSX3 SSX1 POTEE POTEH FMR1NB RGS22 SPANXN5 CEP290 MAGEA10

Column: 41467_2021_27525_MOESM4_ESM.xlsx-Sheet1-Supplementary_Data_1_Gene_list_and_expression_in_PCR_array
Caption: pooled HCC tissues with poor differentiation and their paired nontumor liver tissues (Supplementary Fig. **1**)  Supplementary Data 1
Genes (371): CXCL11 TLR10 KNG1 IL1RN IL26 ITIH4 CXCL14 SELE HDAC7 FOS SPP1 TLR8 HRH1 NFRKB PLA2G2D CCR1 CSF3 ERBB2 MGLL GDF6 SDCBP GDF1 CD4 CCL4 IL18R1 CXCL12 IL15 CRP TNFSF11 IL1B SYK APCS TACR1 CCL17 TLR3 TNFAIP6 CCL5 SAA4 CD40 PTX3 CX3CR1 LIF IL36B IL1RAP LTA CXCL13 CXCL5 CCL25 IFNGR2 PDGFA MPL IL27 CCR6 C4A MEFV CXCL1 CCL4L1 IL13RA1 DOCK2 S100B LTB4R TYMP CEBPB IL11RA GHR LY86 IL38 ACTB PROK2 TLR5 GPI MYD88 AIMP1 CSF2 CXCR4 CCL16 F11R IFNB1 IL6R CCR2 IL33R GDF5 TNFSF8 GFRA2 IL22RA1 INHBB INS LBP SERPINA1 BLNK CCL1 IFNA1 CXCL16 GREM2 IL22 CD180 PDGFB SRGAP1 IFNA14 CXCR6 IL17B CKLF SECTM1 NCR3 LEFTY2 CXCL8 SERPINF2 CCL2 CCR5 SPRED1 IL12RB1 PROCR CCR4 HDAC9 VEGFD IL19 IFNA8 CD40LG EDA IL24 INHBA IL1R2 S100A12 PXMP2 PRLR CD28 MMP25 IL11 PRL CX3CL1 INHA LIFR CSF1 F2 FASLG IL36A GLMN EBI3 CCL3L1 IL21R EPOR APOA2 IL12A AIF1 IL12RB2 CYBB NODAL IFNG CYP26B1 IL5 RPL13A CCL28 IL4 TLR4 IFNAR1 FLT3LG IK IL17D NOS2 IFNGR1 NFAM1 CCL13 PTPRA CXCR5 BCL6 IL23A THPO CSF2RA IL13 SFTPD IL7 IL2RB IFNA2 CXCL6 IL9 CCL26 CD70 BMP3 GDF2 PPBP IL18RAP GPR68 CXCL3 CCL21 SLCO1A2 CCL18 EPHX2 PLA2G7 TNFSF15 APOL3 SERPINA3 MUC4 CD86 IL17RB HPRT1 SOCS2 ERBIN TNFSF4 CCL27 XCL1 NOX5 IL36R IL1R1 IL5RA CD27 IL17A IL25 IL17F C3AR1 PTGS2 IFNK IL9R STAT3 IL36RN IL6 NFX1 BMP1 IL17RA MSTN IL20 CXCL9 IL2RA EPO CMTM1 CCL22 C3 BMP7 CCR10 TRAP1 SPACA3 VPS45 GRN PTN PARP4 CCL23 CXCR3 SIVA1 IFNE GDF9 CCL8 IL1RAPL2 GAPDH PREX1 IRF4 CCL19 IL22RA2 IRF7 CCRL2 FGF12 IL1A SLURP1 CD74 BMP2 IL6ST TLR7 APOL2 F3 PTAFR IL10RA IL3RA GFRA1 CCR8 IFNL1 IL21 IL15RA CXCL10 IL10 LY75 IL7R LEFTY1 TLR2 REG3G SIGLEC1 CSF2RB LTB IL18 IFNA4 ADORA1 PRG2 STAB1 CCL11 F8 NAMPT OSM NFE2L1 VEGFB LEPR CCR9 IL10RB CARD18 GREM1 TNFSF13 NLRP12 NFATC3 IL13RA2 IL4R KITLG IL20RA YARS1 IL3 GDF3 LY96 TNFSF18 CAST SIGIRR TOLLIP HDAC5 IL2RG CD14 AHSG FN1 PRDX5 CNTFR TLR6 CMTM2 B2M NMI CXCR2 CCL24 IL31RA TLR1 TNFRSF11B IL17C TNFSF14 CCL20 TNF OSMR IL12B CCR7 TNFSF9 FGF10 PF4V1 NR3C1 TTN CTF1 NFATC4 HDAC4 IL32 IFNLR1 RIPK2 TPST1 SCUBE1 VEGFA AZU1 MIF ITGB2 REG3A S100A8 IFNAR2 IFNW1 CCL3 IL37 CLC MDK FPR1 PRG3 NFKB1 IL23R CCR3 OLR1 IL2 CCL7 XCR1 TNFSF10 CXCL2 CSF3R TIRAP IL36G IL16 TNFSF13B TLR9
